Paper: PMC10267411
Gene lists read by software from the paper's tables and supplementary files (Rummagene). Names were converted to human gene symbols, whatever the organism studied; row order is not kept.

Column: Table7.XLSX-Oxidative_Phosphorylation_DEGs-2000-2021_QIAGEN_All_rights_reserved
Caption: Click here for additional data file
Genes (20): ATP5F1B, ATP5F1C, ATP5MC2, ATP5MC3, ATP5PB, ATP5PD, COX7A2, COX7C, COXFA4, MT-ATP6, MT-ND3, MT-ND5, NDUFA1, NDUFA2, NDUFB3, NDUFB5, NDUFS5, SDHD, UQCRB, UQCRC2

Column: Table7.XLSX-Oxidative_Phosphorylation_DEGs-Unnamed_2
Caption: Click here for additional data file
Genes (17): ATP5F1B, ATP5F1C, ATP5MC2, ATP5MC3, ATP5PB, ATP5PD, COX7A2, COX7C, COXFA4, NDUFA1, NDUFA2, NDUFB3, NDUFB5, NDUFS5, SDHD, UQCRB, UQCRC2

Column: Table7.XLSX-NRF2-Mediated_Ox_St_Resp_DEGs-2000-2021_QIAGEN_All_rights_reserved; Table7.XLSX-NRF2-Mediated_Ox_St_Resp_DEGs-Unnamed_2
Caption: Click here for additional data file
Genes (28): ACTB, ACTG1, ACTG2, CAT, CDC34, CREBBP, DNAJA1, DNAJB1, DNAJB11, EP300, FOS, FOSL1, FTH1, FTL, GSR, HERPUD1, HSPB8, JUN, JUNB, MAFF, MAFG, MRAS, NFE2L2, PIK3C2B, PIK3R1, PRDX1, SQSTM1, TXNRD1

Column: Table7.XLSX-Mitochondrial_Disfunction_DEGs-2000-2021_QIAGEN_All_rights_reserved
Caption: Click here for additional data file
Genes (24): ATP5F1B, ATP5F1C, ATP5MC2, ATP5MC3, ATP5PB, ATP5PD, CAT, COX7A2, COX7C, COXFA4, GSR, MT-ATP6, MT-ND3, MT-ND5, NDUFA1, NDUFA2, NDUFB3, NDUFB5, NDUFS5, PDHA1, SDHD, UQCRB, UQCRC2, VDAC3

Column: Table7.XLSX-Mitochondrial_Disfunction_DEGs-Unnamed_2
Caption: Click here for additional data file
Genes (21): ATP5F1B, ATP5F1C, ATP5MC2, ATP5MC3, ATP5PB, ATP5PD, CAT, COX7A2, COX7C, COXFA4, GSR, NDUFA1, NDUFA2, NDUFB3, NDUFB5, NDUFS5, PDHA1, SDHD, UQCRB, UQCRC2, VDAC3

Column: Table1.XLSX-Sheet1-Unnamed_0
Caption: Click here for additional data file
Genes (7): FTH1, GAPDH, GSR, PRDX1, SOD1, TUNAR, TXNRD1
